Paper: PMC10213613 (part 1 of 4)
Gene lists read by software from the paper's tables and supplementary files (Rummagene). Names were converted to human gene symbols, whatever the organism studied; row order is not kept.

Column: mmc1.xlsx-Supplementary_data_1-Supplementary_data_1
Caption: Multimedia component 1
Genes (1776): CCND2 VEGFC NECTIN2 RIBC2 DIRAS1 STARD13 OCIAD2 RALA SLC22A15 SNCG PLCL1 FAIM2 PPARG PTGFRN DOK3 TRIM11 BAIAP2L1 GNRH1 HHIP C2CD2L TBL1X PRDM1 SMAD7 LSS IFFO2 ITGA8 ARHGAP20 PTGER1 BFSP1 WNT5B ADAMTS3 GPC2 HNRNPU TM6SF1 KCNK6 PRKAR1B CD63 CLDN23 MSX1 PID1 SEMA3B STOM FASN GSTK1 TPST2 TAPBP RIN3 DCBLD1 ENPP1 ACAT2 NOTCH4 FADS1 KRT34 RMND5A TIMP3 HHAT PSMB9 NTN1 ZNF641 ERG28 LRRC75A MBOAT1 PARP10 EEF2KMT DLX2 ZC3H12A TMEM38A CBS CHPT1 MICAL2 COXFA4L3 NDRG1 TMEM120A SLC38A6 P2RX4 ASNS AHNAK2 CD302 FAM180A TMC6 AGRN UBE2L6 PARG ARL4A SOCS2 PPIH ZHX2 GBP4 CHN1 DYRK3 CDC42SE1 LMOD1 FGFRL1 ARHGEF26 SPECC1 KCTD9 DDIT3 MT1M LOC728392 HCLS1 BCAR3 CNOT12 RSPH9 SVIP SBF2 SYTL1 SQSTM1 RTL5 FZD8 HMGCS1 GBE1 RAB3D KCNK2 EPS8 EHBP1 KCNJ18 SLC35E3 SNX1 HSPB7 RORA RGCC GYG2 LRP5 DPYSL3 PDPN SULT1A2 SMO GPRASP1 KCNIP3 IFIT3 PCOLCE KIAA1614 SSBP2 PRPH YES1 POPDC2 ZSWIM4 TNPO3 NR2F2 COBLL1 ADRA1B POPDC1 PARP3 B4GALT5 NCR3LG1 HIVEP3 ADAP2 HSD17B12 TMEM200B PRSS35 PDXP PLPP3 RGS16 COX7A1 ASPHD2 CFAP299 WARS1 ADGRL4 EPHA2 FTL STS ST6GALNAC3 DBNDD1 IQCE HOXC4 ZNF609 MME TMEM144 MGST2 RHOQ DOP1A PELI3 GLI3 CDC42EP3 SLC2A14 TNFSF9 RABGAP1 DAB2IP TAOK3 OSBPL1A OLFM1 MREG VCAN TRIM7 C19orf73 PFKFB4 ZBED3 PI16 MEI1 LRRC1 TNFAIP8 GEM CHST7 CSPG4 MTF2 LIMCH1 ROBO4 ID2 SFTPB CYSTM1 SIX1 PI4K2B DHRS1 TMEM255B KIF13B CACNB1 COL12A1 NPTX2 PTPN13 ELOVL6 TMEM47 COL8A2 MAPK8 CCN5 BMERB1 PLAAT4 SORL1 GK5 ATP8B2 HEXB SLC17A5 ADRA2C MXD1 FLT3LG RRAD HIPK2 DHX58 POGLUT2 IFITM3 PARP8 HLA-E ARHGEF10L MACROH2A2 HLA-DMA STAT5A FGFR1 PRR5L POSTN NIM1K GZF1 CAPRIN2 IFI44 IFI27 ZNF280B SAT2 PABPC1L IRS1 CPED1 SLC38A5 ZNF880 CTSD HCFC1R1 ALDH4A1 KCNMA1 SATB2 PAWR CRIP1 MMP23B SCARA3 THRA CAMK1 SMIM11 PDE1C GBA1 PDLIM7 SELENOP PELI2 PRKAR2B CXCL1 NEURL1B PNPLA3 TMEM171 PLK2 YWHAE ZSCAN31 SGCD SRGN RIMKLB GFRA2 PGM2L1 ZNF682 TSC22D1 NRIP1 SYNE3 ZNF28 TNC TBX2 FGF7 EPHB2 PTGER2 ZSCAN16 MSMO1 JCAD TMEM52 TWIST2 CLCF1 COL5A1 PNMA5 VIT SOX13 RET TBX1 CARD6 SLC1A3 PLEK2 CXXC5 PGBD3 OFD1 HMGN5 PF4 COG5 FAM241B OSBPL5 PDGFRL MMP11 BMP4 SLC35F5 RPS3A DAAM2 ADGRL1 ADAMTS5 TPM1 SDCBP ACVR2A DCAF5 SINHCAF NAALADL1 PNMA6A SNAI1 RAB9A TMTC1 CROT ALDH3A2 QPRT HECTD2 CRAT FDFT1 ZDHHC1 SEPTIN9 SNTA1 EGFLAM MEX3B MATN3 E2F5 ARHGAP44 SLC25A1 DGKD ZNF662 TAGLN2 TRAK1 ASAP2 MIA2 PLA2G4C FAM171A1 IL32 IRX3 MOK TMEM37 CDKL1 PRRT2 GJA1 AASDHPPT RAB23 COL10A1 C19orf81 ZDHHC11B OLFML2B TRO WASHC2C HLA-DRB1 AQP11 TIMP4 RGL3 PRXL2C EEIG2 PLIN3 APOL6 WSB2 CD81 GREM2 SLC3A2 ABITRAM INSIG1 HSPG2 HYKK GNPTG ARG2 STAU2 MARVELD2 ZNF267 METTL25 OLFML2A EPB41L1 RARRES2 SPOCK1 IER3 BCR CLU OPTN RRAGC SACK1G PLEKHF1 STAT2 GPC6 P3H1 C3 MGLL SAMHD1 MUSK CD46 DDR1 GPRASP3 WFS1 PIP5KL1 MMP19 TBPL1 AKR1B10 SLIT3 ECM2 EZR NUDT4 PGM5 APOL3 MYOF TSPAN10 GSTM2 C3orf52 NSUN6 ITGA7 SAV1 SERPINE1 MTHFD2 SPATS2 SREBF1 HERC4 DBNL RNF121 DHCR7 ENDOV IFI30 EXOC6 RELT GALNT16 RALGPS2 RAB9B PARP9 OLFM2 MFSD6 TEX29 MSC FGF5 ABCG4 RARG WDFY2 ANK3 ABLIM3 NYNRIN SFRP1 TLR4 CYP51A1 LAMB2 MAP2 SERPINA3 NHERF1 MALL POPDC3 MTURN ID4 CA12 CLIC2 LDAF1 PSMB8 CAND2 RAPGEF3 NT5M TMEM158 MX1 ISCA1 BCAT1 BACE2 CCNE2 GEMIN2 BRWD3 MTARC1 HEG1 HLA-DPB1 ZNF814 IZUMO4 CRYAB ANKMY1 CUX1 THEMIS2 SLC6A9 FBXO6 MICOS10-NBL1 IFFO1 FBLN1 LMNA GPX3 PLXNA4 COL5A3 ATL1 STARD9 TPCN2 SNRPN EIF3J ABTB2 BRWD1 PAPSS1 RUNX1T1 IL17RD ACAN PDE2A SYTL2 CYP2R1 XPR1 PDLIM4 COPRS CBX7 IL4R NSDHL LLGL2 PIANP SETDB2 SLC35G2 LDLR CCDC134 GLS MCCC2 HTRA1 SLFN11 MYO1E BTN3A1 STK32C RBM47 ZBTB24 HS1BP3 KREMEN1 ABI3BP F3 MGST3 NLRC5 PITX1 TMEM102 CCDC85C DISC1 S100A6 PSG5 SECTM1 SERPINI1 SQLE PELI1 CCDC7 SYNM RADIL FBXO17 ALDH3B1 IFIT2 LGALS3 VAMP5 CC2D2A TBC1D2B PMEPA1 NFKBIZ JPH2 PHYH STMN2 DBNDD2 CAVIN2 EVI5 SYNJ2 TAPBPL NOVA1 IL11 THAP9 TES ATP9A HSPB6 MGARP PANX3 GNAI1 F10 LTC4S EBF1 EPB41L2 XG SH3BP4 PCGF3 SKIL CACNA1A TMPRSS2 ELAPOR1 GREM1 POR TPST1 PPARA ZDHHC13 MFAP3L HSPA13 RWDD2A WNT5A DOCK10 HMBOX1 NUDT14 ARHGEF6 STOX2 HNRNPLL PARP14 ITGA1 SLC22A17 NT5DC2 NSMAF SLC14A1 AK1 TSKS PSME1 INA SGK3 RNASE13 PHLPP1 GSN RABL2A CTAGE4 SPON2 XRCC4 LCA5 ADCY4 CTSV CORO2A DMKN CATSPERZ FLI1 L3HYPDH SEL1L3 TNFAIP6 ADAMTSL1 TRIOBP TNNC2 EFNA4 NOTCH1 IRF1 FADS2 CLIP3 FAM117B RCC2 SLC4A1 TFRC ECE1 PACC1 NLRP1 PAG1 DACT1 S100A10 DTWD1 TNFAIP2 TBL1Y DOCK11 PLAC9 DMTN ZEB1 PHACTR1 HOMER1 FCRLA GPX4 DYNC2H1 GDF5 OSCAR PACSIN2 PLXDC1 RNF112 SAXO6 SMG1 FUT4 CD44 DKK3 ZIK1 FURIN TWIST1 PPFIA4 ENC1 ID1 NRXN2 NPC1 STAMBPL1 ODC1 PTGS2 KCND3 CPNE7 ADGRA3 MYH10 CHST6 ATXN3 CDH6 IFI44L CTSB SCN8A MRGPRF HTR2B IRAG1 MAPRE3 MANSC1 POC5 CFH SOBP SEMA3A LPCAT2 CD109 CATSPERT EFS CENPV STEAP3 ZNF610 ASS1 P2RY6 SIPA1L2 SLC25A13 BOC MCF2L B3GNT5 MAP1LC3A CDON BAMBI MGAT3 ACSS1 SH3RF3 SH3KBP1 SLC12A8 CHSY1 COPZ2 UGCG DHRS3 DPYD CLHC1 SLC2A1 GAREM1 ZNF395 LIPT2 HSD17B14 PRCP NAMPT F2RL1 GLUL RRAGB RHOJ PPARGC1B HMGCR PXYLP1 PGGT1B USB1 PTPRB LARGE1 MVK TNFRSF10B CDC14C AHR RHBDF2 MYBPH GATA6 LIPC FBLIM1 ODF2 OSR2 ZFP69B ARMC5 HSD17B8 ARHGEF3 BAALC TIMP2 FRY E2F7 REV3L REEP4 MROH8 HPS5 DAPK2 B3GNT8 FZD4 LY6K DTNB STEAP1 SLC15A3 ATOH8 CAVIN4 PIGA SLC12A2 CAMK2N2 MDFI IGF2 APCDD1L ARID5A CA13 BDH1 ANGPTL2 SNED1 DUSP5 HRCT1 SAT1 TNFRSF14 ABCA1 CTDSPL BPGM CLEC3B SLC48A1 CSF1 FRMD5 SNX8 IRX5 VDR HSD17B7 ACAT1 SHC3 TTC7A MLLT11 PIK3C2B ABCA5 CAT GPRC5B RHOBTB3 FXYD1 RAB42 PODNL1 PLAT SSH1 SIDT2 IL13RA2 INHBA COL4A4 KRT18 ST6GAL1 ANXA10 ODAD1 LOC389831 LYSMD1 TNFSF12 RAB3IP KITLG C2CD2 ZNG1E CAV3 HOXC9 TMEM132A EPOP TRAF3IP2 PSTK MAP2K3 CLIC3 HLA-F TBC1D2 PDE4DIP MSI2 CAMKK2 CDHR3 GSTM1 SLC9A5 IFI6 KCNK15 CNP EMP1 SULF1 HS3ST3B1 ROR1 PDLIM3 ATP1B3 SPSB1 CDK6 ZNF575 KIAA1549L CNNM2 G0S2 B4GALT3 DDIT4 VASH1 STC2 IL6 INF2 NENF TPCN1 TGFBR3 PRDM8 TRNP1 NFIB COL5A2 NCOA7 PDE7B SNX18 ATP6V1G2 CNTNAP3 GLB1L FKBP1B SLC2A5 CBR3 TMEM44 RAVER2 H2BW2 GALNT7 CCL15 SPRY1 KCNE4 KRT8 FOS SGPL1 BRI3 NCKAP5 LAMA4 AFP FANK1 RBPJ H2BC21 APBB2 HIP1R BCL2 MLXIP PKNOX2 ECM1 ADAMTS12 RAB3IL1 PLEKHM1 DCP2 PAIP2B CD55 RMND1 NOL3 SOD2 TMEM164 AP1S2 FLNB PDCD6IP ZNF175 HYI EGFL7 TMEM140 HMGN1 ADAM33 GADD45B CDH2 HLA-G ABCC6 CCR10 MAP3K20 C1orf167 EPOR SIM2 TIAM2 PLOD2 ICOSLG THEM4 ZFP36 CTNNBIP1 SPRN TGM2 ING5 CLN8 ATP8B1 TAB3 SGK1 ANKRD9 BLZF1 SSTR1 RFX8 LXN CITED2 SPINT2 TENT5B VLDLR CYFIP2 HACD4 MPRIP LYRM9 AMIGO2 MAP7D3 IFT80 PRRX1 MYLK2 SLC6A17 C3orf18 RHPN2 CPQ TMEM121 CXCL2 THY1 ATP6V1C1 GPNMB COLGALT2 PMP22 KCNS3 EDIL3 TMEM176A SEMA5A PTGER4 PTPRH MARCKSL1 ALDH2 TGFB1 ADAMTS10 HLA-B PRXL2A SEC14L1 TMLHE HIPK1 CPEB1 BGN HLA-C STEAP2 TMT1A TMEM60 VEGFA NOX4 SYNPO CTSA MYO1D CAV1 SERPINB9 CARD16 MAP1A ZEB2 ELL3 SMAD6 MYRF DDX60 INPP4B CEP170 PGF SMTN PPP1R13B ST6GALNAC2 ZNF334 TGFBR3L DNAI4 PAPPA AKAP12 DEPTOR SLC7A5 ZNF587B ACSL3 GPER1 BHLHE41 GYPC CPZ P4HA3 SMIM13 PRSS12 RPS29 BLVRA PCDH9 SSC5D SREBF2 SIAE LPIN1 IP6K2 RAI2 CYRIB F2RL2 ARHGAP12 DST ANK1 PLAU C5orf63 COL6A2 AFAP1 GOLGA8A FZD6 BHLHE40 EAF2 KAZN TENM2 IQSEC2 SCN1B ACP5 GPC4 LRRC15 GLIPR2 LAMA3 ITGA11 HSD3B7 CTSO CD40 ETNK2 NT5C2 MAFK SERP2 RILP TMEM121B DOLPP1 SCD5 SHB RCAN2 ISOC1 ST6GALNAC6 CES1 CCDC88B NATD1 RBM38 APOBEC3G ATP2B1 ADA ZSCAN9 ITPK1 KIFAP3 NFIA KCNG1 COL6A1 TNXB TUFT1 LMNTD2 CYP2U1 NPTX1 SBSN ADORA2B JUP SLC16A7 LRP3 SEMA3C HOXC6 SLC9A9 ST3GAL1 LYPLA1 ARHGAP26 ARMC9 HMCN1 THBS4 NAT1 NR1D1 STEAP1B MT-CO1 IGFBP4 ACACA LIMK2 CCDC122 C1QTNF1 GTF2E1 GNAZ PKIA ACKR4 PLCE1 CCN2 FBXO2 MYOZ3 RNF208 SLC45A3 PPP1R3B ZNF419 EMP2 CDH5 PHLPP2 GPRC5C SLC31A2 MOCS1 TMF1 ADCY3 PRICKLE1 RUNX2 THBS3 SCUBE2 FOSB PKIG RAB13 FNDC1 DIPK1B OAS2 CXCR3 CEND1 UBA7 DLGAP3 RDH5 GAB2 SASH1 POLB CD68 FAM222B WNT3 KANK2 FTSJ1 FNDC11 KLHDC4 C1orf56 SEZ6L2 TET2 FXYD3 GFOD1 ACKR3 EOGT VNN2 DENND5B EDN1 FUNDC2 MITF DMPK CNTNAP3B TMEM170B FOXO1 PDGFRB CLIP2 ADGRD1 TNFRSF25 SPAG4 CAMK2D TRPC4 FOXS1 RNASE1 TMCO4 TUB FLNC DBI SYPL2 CACNA1C BLMH ARHGEF37 FHOD1 ACAD11 ATP13A3 HAS1 PPL PLPP4 ANKRD36B CACNA2D1 LOXL4 ITGAV JAZF1 ANXA11 CD14 ENO3 TMEM190 CLDN11 SOX4 PRDM5 ZDHHC8 HBD ABCA8 SNX6 LYPD1 TRIM58 SQOR FOXP1 KRT7 RBM24 CNTNAP5 IL4I1 SMOX EML1 ESS2 ASF1A ADAM19 JARID2 SIK1 FOSL2 KIAA1217 IFT122 F11R MFAP2 CEMIP2 PINLYP ITPR2 HERC2 MARCHF3 NUAK1 CMTM8 TEK CALHM6 TRH HECW2 PSAT1 TMEM38B PDP1 CCDC107 CACNG7 NPC2 OGFRL1 MID2 VSIR VGLL3 CAMTA1 POGZ ADCY9 ZNF48 TGFB2 MAT2A GJC1 ARHGAP17 AMN1 SEC14L2 LIMD1 ADAMTSL4 DNPEP REEP2 KCNMB4 ZNF385D SLC7A14 NUDT8 IFNAR2 RUNX3 CYRIA CAV2 C12orf75 SFRP4 GRB14 KCNJ2 TBXAS1 PLCD1 RAI14 SLC43A1 SCML1 ZNF713 RARRES1 ASMTL TPPP3 GDF15 PILRB CLEC18B MTSS1 IRX2 CHAC1 FHL2 AGFG1 ARHGAP25 CKB MEGF6 MBNL2 EMILIN2 SLC67A1 GLI2 RGS4 OLFML1 PROSER2 NQO1 NBEA BDKRB1 ARSG VAT1 CRABP2 CLSTN2 HABP4 DAB2 FOXF2 CCNDBP1 LSM11 FBXO36 F12 AVPI1 XXYLT1 WWTR1 FOXC2 ARHGEF35 IL17RA IFIH1 HPS1 TAMALIN TMEM87B CASP10 QPCT MAN1C1 VSTM4 SERHL2 CD82 RBP4 ZNF117 ARHGDIB CFI PFKFB3 ZNF22 CGNL1 DRC10 RGS5 DIP2B PPP1R3E AKAP7 ARHGEF39 ZFP36L1 CCDC149 SLC7A11 ZNF185 TMEM97 TMTC4 CHN2 IDI1 SYT1 GLI1 FOXL2 SUSD2 UBE2H FAM209A MTSS2 CORO2B RNF207 ADM2 ACSL5 HSPA2 SLC7A7 HSPA1A CECR2 PXK CCDC3 S100A3 HSD17B10 EDNRA KHDRBS3 C2orf81 RHPN1 MVD S1PR2 PAQR5 SCPEP1 KDM5B TMEM119 OPLAH NFIL3 CTAGE15 LY6E CMKLR2 NHS SDC4 SLC41A2 CEP250 MT1E IL15 SNX21 ZNF827 ATP2C1 CMIP VAMP1 KATNBL1 AMPD3 LGR4 FUT8 ITPKA SLC2A3 CST6 MAMLD1 HSPB2 GPT2 ID3 DIP2C GRAMD1C RBM20 HGF NFATC1 AXIN2 EHD2 ITGB8 SULF2 COLEC11 CFHR3 ANKRD28 GAS1 HSPA12A SCUBE3 SFT2D3 TNFRSF10D MTHFD1L GAB3 SRGAP1 PSG8 LETM2 RGS2 AMDHD2 CTH SRGAP2C UNC5B HDAC5 NBPF10 PHYHD1 ZFHX4 TSPAN13 PCSK5 BZW1 TMEM268 RESF1 KCTD3 WIPI1 PTCRA INKA2 IL17RE FDPS DAAM1 LHPP CSRNP1 PI15 CD248 MN1 ATP13A2 YAE1 MYC AOX1 SLC43A3 ANKRD29 LPIN2 CTSL NRP2 PTGIS FCMR ARAP3 METTL21A APLP1 PRRG1 MACROD1 SLC27A1 BST2 DNAAF11 TRIM2 KCTD15 EFNB1 KLF7 CDC14B S100A4 PPP1R13L FAM20A LRRC73 ZNF124 TM7SF2 APPL2 TRAPPC14 KLHL35 APC2 SYT15 TXNDC5 TRIM62 EFNB2 HOXA5 TLR3 RGN ZDHHC11 HYOU1 ACSS3 FSTL3 RRM2 HIP1 MAST4 USP32 ETV2 ZBTB21 GFPT2 CERT1 HIVEP1 ZMYND10 HEYL YRDC OSBPL7 RSPO3 ARHGEF5 GDF6 BMP6 JMY KIRREL3 RNLS OSBPL9 MX2 GALNT10 ANPEP TBC1D16 TNIK ARMCX1 MYLK TMEM217 NPR3 GSTM5 MICU3 B3GALT4 HLA-DRB3 VEGFB SGCA ANKRD35 HAS2 GARRE1 MLPH APOA1 PIEZO2 PCED1B SLC67A2 PRRX2 TCF7 RNF213 LGI4 HLA-DPA1 PILRA IL27RA MOXD1 GNAQ LMO2 FAM76A IFI35 CPEB2 NR4A2 PTGDS HMSD FNBP1L CHCHD10 USP54 ERCC2 CYB5R3 ST6GALNAC5 ZBTB5 MAMSTR PFKP SLC38A1 SOD3 GFUS TMTC2 PLEKHG5 AHNAK LRRC32 TNFSF13B MGP THUMPD2 OSBPL10 RIN1 ZNF850 CLCN6 LAYN ATP8A1 LYST SKAP2 SIPA1L1 LY9 TNFRSF8 CTSK DHRS4L2 ADAMTS14 DCLK1 PAM TENT5A ERCC6 EEPD1 GRK3 LYNX1 CNRIP1 LPAR1 DRAM1 IFIT1 PCK2 DIAPH2 ADM TOR4A LURAP1L PSG2 FAM162B SMAD9 UAP1L1 AGPS SPATA6 FAT4 CMTM7 TIAM1 DRP2 AS3MT PCGF5 LRIG3 TCEA3 LYL1 PWWP2B LRRN4CL PRAG1 SOCS5 MAP3K6 ZSCAN2 CCBE1 SPEG CDH11 BATF3 ANGPT1 PRKCI VAMP8 KLHDC9 TTYH3 TANC1 WNT2B FGD6 DNM3 CRYM RAB11FIP1 SAMD9L A2M EFHD2 FBXO44 HMOX1 VEPH1 CCDC74A ZNF488 MANEAL TSPAN5 VGLL4 IGFBP2 TDG HES4 ATF7IP2 DDR2 PLEKHG4 FBXO32 RASSF7 RXRA ZBED4 HLA-A TOX GAL3ST4 CCDC74B PCYOX1 CFL2 TCEAL7 CYP27A1 RNF122 SLC20A1 KIF26B TNNC1 GRINA DNAJC22 IFITM1 TLE3 TTC21A MAPK10 IL33 ABCC3 EPB41L5 TUBD1 MEIG1 SNTB2 SCD ARL5B BAG2 C1orf21 DHCR24 BMP2K AQP1 CHIC2 PLCL2 NAAA DUSP1 GAP43 CREM NIPA1 NPAS2 FAM180B CYB5A TOB1 CSDC2 ZNF215 NPB SPIRE2 RDH10 CYTH3 SELENOT FBLN7 COXFA4L2 NFATC4 HSD17B11 ISG20L2 RHOB STARD4 PSMB10 EFEMP1 OLFML3 ETV6 SLC7A8 ADIRF GLMP FHOD3 CNTLN RPS6KA5 MEX3A ZFPM2 SULT1A4 ASPHD1 MYCBP ATP2B4 EPHA4 CARS2 IMMP1L GADD45G FZD1 SOAT1 B2M RGMB ABHD12 APLN AHRR CLIC4 PCYT2 SNX29 NDUFC2

Column: mmc1.xlsx-Supplementary_data_1-Unnamed_2
Caption: Multimedia component 1
Genes (1622): ANXA3 AREL1 B3GALT4 ATP9A TMEM44 FAM241B ABI3BP DNAAF19 SBSN CDC42EP3 MCF2L EBF1 GPRASP1 CTDSPL HLA-DRB3 RGCC TRIM11 OLFML1 PNMA6A JAG2 PAQR5 ASB2 ARHGEF35 ZNF501 ANXA10 GAB3 ABLIM3 NACC2 MEIG1 PCSK9 C19orf81 ATP2B1 MEGF6 DTX3L PRELID2 SARDH FILIP1L ENPP4 ANXA11 TET2 VGLL3 SMPDL3A NQO1 SEC14L1 LYL1 SPATA6 DDR1 HCFC1R1 TXNDC5 ARL4A SLC22A17 PGBD3 KCTD9 CPED1 ARHGEF37 BCL2 VCAN AK1 SATB2 PDE2A GLIS3 MGARP STS RABGAP1 TMEM158 ANK3 MGAT3 CDKN1B SLC31A2 SGCB ID1 WWTR1 PTPRJ MTARC1 SLC8A1 LRP3 STC2 COL5A1 DBNDD2 CLIC4 TBC1D16 AFAP1 XG PTPRF GBGT1 PROS1 GJC1 PLCL2 TMEM53 SNX29 REEP2 CNTLN FABP3 TEX29 CTSA HSPG2 CCR10 TNNC2 SOCS3 BID ANPEP HSPB3 C5 FGD6 COMP ANGPTL2 AMN1 MTCL3 SLC43A3 USP54 IL17RE DNAJC22 HDAC5 PRPS1L1 ZHX2 DDX47 SQLE CD55 TTYH3 ZC3H12B MEX3A NDUFC2 PIP5KL1 AXIN2 CATSPERZ LAMA3 INPP4B RUNX1T1 SAT1 WIPI1 ABR CAV2 PIK3C2B PDK3 PGM5 PDE1A IGFBP4 B4GALT3 EPOP PLXDC1 PEBP4 TTC39C TNFAIP8 MVD FAM180B KHDRBS3 HIP1R TIMP3 RPS6KA5 PRXL2C SHOX2 MACF1 SYPL2 ULK4 LETM2 CEND1 VSTM4 ASPHD2 TBC1D2B TAOK3 CD109 ABITRAM LIPA SNED1 BFSP1 GSN NR1D2 LDLR FAM171B FAM86B2 RCC2 PLEK2 SIPA1L1 PSMB10 ABCC6 DIAPH2 GADD45A OLFML2A CRAT ZFP69B PCDH18 ECM1 PHACTR1 MAP3K6 PHACTR2 NLRP1 BCAR3 CCDC122 KRABD1 HTRA1 PAIP2B GADD45G IFNAR2 GAREM1 OSBPL5 APOBEC3G BAALC LY6K FXYD1 IRF1 PPP1R13L BTG1 PELI3 IPPK DBNDD1 OXR1 GPR153 TNFSF13B CEP162 LPIN1 SLC38A2 SUSD3 DLX2 SETBP1 NCALD PMP22 ADAMTS3 SLC27A3 RTKN2 SCML1 SFRP4 ITGA6 DACT1 DDIT4L COL10A1 LCTL KCNS3 CCN2 PTCH2 GLUL HLA-DRB1 LRRC2 CFHR3 MICOS10-NBL1 ARG2 PRDM1 CHRD EBF2 TMEM120A ETNK2 WASF3 PCDHGC3 GFUS SCN3A GALNT6 HOXB4 LARGE1 MMP23B NECTIN3 RAB36 RILP COXFA4L3 EPHA2 FLNC CYP51A1 TMEM268 SIAE GALNT1 LY6E MEX3B TRPM3 CCDC7 SHC3 RCAN2 GDF6 INA GPRC5C ZNF521 VEPH1 CAPRIN2 PELI1 SLC66A3 HOXA5 CD14 EDIL3 CTSH CPA4 ZNF609 CHN2 TNFRSF10B MARCHF3 CD82 SNX24 FGFRL1 ASAP2 UGT1A6 TRIM58 CITED4 WSB2 CRYAB STYK1 ADORA2B APOA1 TNNC1 BRWD3 CTSL CHN1 FZD6 KRT7 STARD9 VNN2 SOX4 RNF217 FBLN7 AJUBA FOXP1 LAMC3 PABPC5 GPRASP3 PRDM8 SPIRE2 SLC35F5 HHIP KCTD14 CAND2 KDM5B TMEM47 SAMHD1 PDGFRL TRAF3 STEAP2 ADAMTS10 ATF7IP2 SETDB2 JARID2 PRR19 ERCC6 MICAL2 SUSD5 ETV1 COLEC11 LOC389831 FGFR1 CD81 HES4 CDON SNTA1 ANK1 PCSK7 NSMAF ACSS3 S100A3 BOK EPS8 SP9 FAM222B TAGLN RENBP IL27RA TBX15 SORL1 SPSB2 DYNC2H1 AGTR1 PPARA KCNK4 HCST ZNRF2 ADAMTS5 CCDC88B SULT1A2 NEURL1B MDFI DAAM1 ZFP36 ALDH1B1 SLC7A14 HSPA12A KLF4 HLA-DPA1 DBI ID4 FOXS1 GPRC5A SRGN ATP6V1G2 ELOVL5 RSPH9 LIMCH1 FOXD4 SAP30 WNT3 RIMKLB PLAG1 DOK3 ORMDL3 LIPC CTSK NR3C1 ATXN7L1 MB21D2 BAIAP2L1 PRRT2 PRCP MYO10 AK2 PIK3C2A PTGIS KIFAP3 HSD3B7 FRMD1 PPFIA4 MYRF RHBDF2 GARRE1 KCTD15 RXRA EIF3J SPECC1 SLC9A5 TSPAN13 CLIC2 RPL27A FBLIM1 ADAMTS6 PDZRN3 PLXNA4 ADCY9 PKIG PKNOX2 EXOC6 ENTPD7 AGRN OPLAH IL17RA TMC4 DNM3 SH2B2 KCNK15 S100A10 ARL5B FAM43A MAN1A1 DCHS1 ST3GAL6 IPO9 PSMB8 CMIP EEPD1 OSBPL1A TCEAL7 TNFRSF1B GFPT2 TNPO3 IFFO1 FLT3LG B3GNT2 PIANP RADIL ITPR2 MSC DTWD1 PPP1R14A ADCY4 TBX1 SECTM1 MREG GNAQ PKDCC ABCC3 SLC7A5 FAM199X ATP11A CST2 CLIP2 IL6 STAT2 SRF APOL6 SNX9 POGLUT3 MAPRE3 CCBE1 PVR AQP1 LHPP COL6A1 ACTN1 LYST SEL1L3 COX7A1 BORCS8 ATAD2B SLC7A8 AP1S2 OSR2 SCD5 GRK6 MAFK MLLT11 FANK1 PCYOX1 ADAM19 SHB LAT2 ETV6 ZSCAN2 DOCK10 CDH5 ECE2 MGST3 DOK6 IL13RA2 L3HYPDH PMEPA1 IER3 EDN1 ZNF575 HSD17B11 TBL1Y F12 COL4A4 SCAMP5 HPS1 GPC2 CYB5A LGR4 NCAM2 SH3BP2 TMTC4 RGMA ARMC9 S1PR2 DRC10 SUSD2 OTUB2 FLI1 ZNF385D FAM171A1 ANXA4 AFP PAX3 DLST SCUBE2 CTNNBIP1 CIB2 ABCA5 AMIGO2 BICC1 RRP12 CNOT12 SERPINI1 CALCOCO2 RAB42 TNS2 PTPN13 PDLIM4 MOXD1 NUAK1 ECE1 USB1 EXOC6B TWIST1 LMNTD2 CAT PRPH FCRLA HOXC4 GSTM2 CABCOCO1 CCDC80 PDE4B PRKCI TBC1D8 MSMO1 HSPA2 NUDT7 ZNF850 SLC2A1 HIP1 C1orf56 TOX PARP9 NOL3 FOSL2 PDLIM7 TRIM7 SLC19A2 ZNF280B FDPS GLI1 MLXIP PSG1 TMTC1 KRT8 GDF5 MTURN ADRA2C STEAP1B EFS FADS2 PTN SNAI2 FCRLB CD44 SPRN CACNA1A RASSF4 HECTD2 CPEB1 SAP30L GAP43 DEPTOR POPDC3 NT5DC2 ASB1 E2F7 ITPK1 LYN MITF SLC38A1 C3orf52 ZFHX2 FOXO1 RBMS1 BRWD1 ATG4A PSTPIP2 OLFML2B MFSD6 PTHLH FAM86B1 FGF2 RALGPS2 SSH1 S100A4 ADAP2 PAG1 RNF112 ADAMTS8 LRIG3 ADAMTS12 HIPK2 COL12A1 KCNK6 RSPO3 RUNX3 CRABP2 F10 GRAMD1B PCOLCE ADAM33 ANTXR1 MAP7D3 RHPN2 SKAP2 SUPT3H BGN CEMIP2 WNT5B CNTNAP3B AKAP7 IRF9 GCNT1 CMTM8 MYCBP FAM107B LRP12 RHOJ TRAF3IP2 SERPINE1 SALL2 RAI14 IZUMO4 B3GNT8 CSRP1 ACTN3 RASSF7 PLPP4 NT5C2 SSC5D NIPA1 SBF2 AHRR VAT1 DCLK1 PCDH9 ATL1 RASL10A ADRA1B PFKP CPZ GNAI1 DCBLD1 THBS4 TMEM191B PITX1 ID3 PLEKHF1 HMOX1 LRRC34 LFNG FAIM2 RAC2 TPPP3 SEMA3B ARID5A HOMER1 SNX1 HSPB7 RNF182 NT5E CYP2R1 NEXN PLEKHM1 RAB9B DLGAP3 BLMH PDE4DIP TNFRSF10D RHBDL2 GALNT16 CATSPERT OSBPL9 ZDHHC1 TMEM237 ERVMER34-1 RTL5 SYTL2 H2AC25 TANC1 RNF130 TNC TMEM140 RARG KLF7 RCAN3 KANK2 SPAG4 SEPTIN9 UBP1 MPLKIP TUBA8 PFKFB3 ZNF365 APPL2 TPCN1 GOLGA8A GLS HYAL3 EMP3 NLRC5 CHI3L1 ZNF789 IFFO2 CLCN6 AOX1 GSDMB ELL3 MFAP3L PTGFRN CFAP20DC MAP7 APOL3 SLC16A7 LTBP2 SOCS5 GLIPR2 SLC16A1 LAYN CCDC85C ADAMTSL1 DSEL ZEB2 AUTS2 COL14A1 IFI16 ST6GALNAC3 LRRC73 CDC42SE1 NAMPT PITX2 EHBP1 NFATC1 LSS DPH2 TFPI WNT5A ZBTB5 TCEA3 MPRIP TSKS PLAAT4 MMAA IL34 ALDH3A2 ZNF395 SLC7A7 RAB3D KCNMB4 SLC4A4 APOE SLC7A11 APBB2 CMKLR2 DMTN TIMP4 POSTN MTSS1 DAAM2 CRISPLD2 EPOR SMIM29 RFX8 JUP LRRC1 PRKAR2B TIPARP PMAIP1 GJC2 BST2 ARMH4 NPB HABP4 ANKRD53 IL20RB ANK2 TMEM164 DLX1 EMP2 DAB2 WDR1 FBXO6 IFT80 PAX9 SSBP2 POGLUT2 REV3L LMNA LYPLA1 CSRNP1 SEMA3A KRT18 GAS1 ZNF827 EVI5 MTSS2 SIM2 COBLL1 HLA-DPB1 SLC17A5 AHNAK2 IQCJ-SCHIP1 AMOTL1 SLC35G2 AP1M2 CASP10 CAV1 KLHL30 ARHGEF6 GUCY1B1 KLHDC9 POMZP3 EEF2KMT A2M THNSL2 MAPK10 MAMLD1 ATG16L2 HDAC8 ADGRL4 FRMD4A WIPF1 ANKRD37 CCDC180 PLEKHG4 YDJC MAMSTR FNDC11 TMEM87B DMKN NDRG2 CFL2 TTC28 RWDD2A FGF7 ZBED4 PSD3 PACSIN2 SH2D3C PLAC8L1 APLP1 SPINT2 RASD1 TIMP1 SAV1 NHERF2 GPER1 TMEM37 NFIB ITPKB LIN7A DNAAF11 KAZALD1 TFRC IRX5 GALNT5 SGCA ZNF518B COXFA4L2 BICRA IFIT3 ODAD3 LAMA4 CERT1 CABLES1 MBNL2 MXD1 PACSIN3 CTPS1 SCHIP1 OAS2 MAST4 TNFRSF10C RHOU MARCKSL1 TGM2 THEMIS2 PALMD SCN1B CAMSAP1 PRRX1 RNASE1 MYB TLR4 PSMB9 FZD4 RBM38 ITGA7 NBEA SELENOP MEST GZMB SGCD PDGFRB DKK3 CD47 SMO SNX6 NFKBIZ CCDC169 TRIM62 HCLS1 SOBP CHST6 CSTPP1 RPS6KA1 CFAP251 KLHL29 NPTX2 PSMA1 TMC6 IFI6 ATP7B HMGCS1 PDLIM3 CHST7 ZNF814 ADA HES2 TNFRSF14 PARP10 RGS4 CARMIL1 HIVEP3 IDNK ADAP1 DHX58 ATP8B2 C19orf33 RPS6 ARHGEF10 SKIL IFIT1 PRRX2 SLC67A2 CCND2 LAMC2 ANGPT1 ATP13A3 NDRG1 TSPAN5 MVK HSPB6 CFAP410 CCDC85B PID1 MACROH2A2 VASP ZNF488 PLA2G4C DIRAS1 MX1 MTHFD1L DRP2 MYLK SNAI1 HPS5 TMEM132A EFEMP1 SLC43A1 FNBP1L CCDC102B RAB27B HOXB2 C2orf81 P2RY6 TRAF4 LPCAT2 SERPING1 NOX4 GPX4 RAPGEF3 SH3BP1 CLU TRIM47 LIMD1 TNFRSF6B PI16 ARHGEF26 BACE2 P2RX4 CFH FAM20A IP6K2 RGMB SULT1A4 CACNG7 KRT86 PTGER3 TENM2 TMEM176A HSD17B8 SH3BP4 L1CAM SMAD6 NTAN1 TNS1 CACNA1C ANKRD29 C1orf21 AGFG1 CACNA2D1 CLEC4A PLIN3 RRM2 PSG8 IFI35 PF4 LCOR ARHGAP25 CBR3 CA13 PLCD1 MAN1C1 CNP MX2 OSBPL10 PRR15 SASH1 MCCC2 IFI44 SLC41A2 FSTL3 GPX3 HACD4 TEK ARHGEF10L HLA-B RNF180 SLC48A1 TTC7A ST6GAL1 TRIM2 ZMYND10 FBXO32 FASN WDSUB1 IL15RA WDR31 PDE1C QPRT PDXP ATG4D IL33 HYOU1 ESS2 RASSF5 SH3KBP1 MRGPRF LURAP1L TPM1 SOCS2 SGPL1 MTHFR PALLD RNF125 VLDLR COL21A1 OXTR RHOQ FAM131B KRTAP1-5 ARHGAP28 RNF122 ZNF682 ACSS1 GANC LSP1 ITSN1 CAPN5 PNMA2 PCYT2 LYPD1 VSIR COPRS NRARP OLFM1 SYT7 DPYSL3 IRX3 KLHL5 MUSK IQSEC2 RHOBTB2 NRIP1 AK5 CLCN4 IGFBP2 FHOD1 TMEM254 RAB3IP SGIP1 RASL10B TNFRSF25 TLR1 RNF144B FOXL2 PRPS1 CYP27A1 RUSC2 WDFY2 CLHC1 ACAD11 PI4K2B NECTIN2 SLC45A3 NPAS2 ZSCAN31 ACAN IFITM1 HSD17B10 RNF207 STARD13 APOC1 ANKRD52 MAP3K1 TWIST2 PANX3 C11orf52 CCDC74B LAMC1 NR2F2 SREBF1 SEPTIN12 NFIL3 SNTB1 WWC2 SLC13A4 STOX2 ISG20L2 CLEC3B CDH2 GYG2 THRA GFRA2 TCF7 HAPLN1 SERHL2 GDF11 IL4I1 MLPH AKR1B10 OGFRL1 SGCE AGPS DAPK2 CLIC3 DENND1B KITLG PLAU PNPLA3 PTPRG GPRC5B FBLN1 THUMPD2 SRPX2 PDLIM5 PLOD2 TXNRD1 COL18A1 PARP14 B3GALT2 FOXC2 CTSB PRRG1 PPL ADGRA3 TDG THY1 DPYD METTL21A CCN5 HMCN1 CYRIB TNFSF12 PAM CD68 RHOBTB3 PPARG CD83 TGFBR3 RAB3IL1 C16orf86 NYNRIN MGLL ASPHD1 GLI2 POPDC1 LAMB3 MPV17L2 PIK3CD HYKK NEK11 C3 HNRNPLL ITGB8 ROR1 HLA-DMA ALDH7A1 TES IL7R BAMBI FADS1 ENOX1 VAMP5 MAF FHL2 ZNF185 CEBPB FAM209A PROSER2 NUDT8 GREM2 SLC14A1 SLC1A3 FZD1 CDK5R1 PIAS4 CBX7 EOGT ZSWIM4 KAZN SMAD9 RASSF8 TGFB2 COPZ2 YES1 CDC25B PITPNC1 DMD ATP2C1 KCNK2 AHNAK FZD8 RETREG1 DNAI4 PARP3 RPL28 EML1 C2 SMAD7 FRMD5 SYNE3 ARHGDIB LDHC CAV3 SNCG PDCD1LG2 RAI2 NT5M CFAP299 ACP5 IL11 COL6A2 CD302 NAALADL1 AVPI1 TMTC2 ABTB2 TIAM2 STAR GALNT10 MTMR2 TMEM35A PLK2 TUFT1 LMTK1 MN1 MANEAL NCKAP5L DENND6B KCTD1 SDCBP FRMPD4 PHYH KCTD3 SYNPO SPOCK1 CCL28 NRG1 SBSPON GPR183 TMLHE SINHCAF PKP3 ARAP3 DIP2B MME COL5A3 ZG16B CHCHD10 ARMCX1 PLPP3 PLAC9 MZT2A SRGAP1 ST6GALNAC5 PHYHD1 CPQ GPNMB CSPG4 CD248 CDC14B NOL6 LACTB HLA-C MIA2 SLC22A15 HMGCR HERC5 RMND5A FOXF2 GLI3 LIMK2 CFAP96 LRRC15 TBXAS1 ALDH3B1 SACK1G ADCY3 PGF OXCT2 TAB3 MSX1 GALNT2 PIK3R1 PCBP3 KIAA0408 GATA6 SEC14L2 BCAT1 RNF41 PTPRB PLEKHH2 GSG1 MGP DOCK4 B2M SLC27A1 ZDHHC17 KIAA1217 BHLHE41 NEDD4 RDH10 ENDOD1 NTF3 MXRA5 FUT8 CEP68 ADM F11R BMERB1 MYOF AP1S3 BMP4 GPR162 HSPB2 SHTN1 F2RL2 CACNB4 CSF2RB TMEM200B RGS5 XYLT1 ADAMTS4 MARVELD2 CDC14C RDH5 SYNM PPME1 ENKD1 IDI1 KLF6 LAMB2 TNFAIP3 MAP3K20 NCOA7 CALHM6 MSI2 PCED1A TBX2 PPP1R13B INF2 NCKAP5 RHPN1 STEAP1 RBPJ BATF3 TMT1A CALHM2 NPPB RGPD5 ITPKA PRAG1 CPNE7 RRAGD KCNE4 CUX1 FDFT1 CKB NPTX1 HECW2 SLC9A9 MEI1 NHS AVEN SERP2 MYH10 BDNF LRP5 KREMEN1 ARHGEF5 HEYL IL17RD NEK6 TMCO4 PPP1R3E NRIP3 FAM180A COLEC12 IGSF9B ENAH OAS3 DCP2 CAVIN2 TMEM38A SLC22A5 CC2D2A CLDN11 PAWR ATXN3 PTPRH EMP1 AQP11 CECR2 AKAP12 ZNF117 AFF3 ZNF641 SELENBP1 HLA-E CRYM FBXL14 C3orf18 UNC5B INSIG1 LRRC75A SELENOT LPAR1 SLC12A2 ELAPOR1 PTPRN2 RIPK4 ADIRF CRIP1 HVCN1 NUP58 MRAS ZDHHC11 EPSTI1 NATD1 UAP1 CSF1 TCEANC CDH11 PAPPA OCIAD2 H6PD CPXM2 TBL1X MYLK2 IFIT2 BMP6 SLC8B1 TMEM38B MYOZ3 ASPH CDK6 VEGFA ENPP1 ZSCAN16 AOPEP CTSO EEIG2 CHPT1 CARS2 KCNJ2 HIVEP1 GPC4 RAVER2 MOK IL32 DOCK11 LGALS3 KCNMA1 PIGA ABHD17A SPATS2 LNX2 SQOR NAAA PWWP2B ZFP36L1 DOP1A IL15 NOVA1 PNPT1 AUH MTF2 HBD PCGF3 PLEKHG5 ETV2 ERMAP SLC38A6 IGFBP6 ZNF286A IRS1 NRXN2 FLNB RBM24 TNFAIP6 ANKRD28 XXYLT1 CDKL1 S100A6 DIPK1B ARHGEF28 PDP1 RGS7 VASH2 COL27A1 LSM11 TNFRSF8 TNXB SNX21 POR NIM1K PCGF5 VIT FAM110B STEAP3 SLC4A1 DDAH1 RGN RGS16 ATF3 HAAO C2CD2L TRNP1 OLFM2 PTGER1 CROT RBM20 IGF2 YRDC TMEM170B NPR3 CHIC2 ISLR PRKAR1B CYSTM1 TNIK KIRREL3 TBC1D2 ATOH8 DGKD TMEM144 PTPN1 AMDHD2 MYO1D CCDC149 DDX60 DHRS3 HERC2 ENC1 HLA-G MTERF4 CORO2A ZMYND8 ZBTB21
